Paper: PMC9826821
Source: Rummagene, which extracts columns of genes from supplementary tables. Genes are given as human symbols even where the study used another organism, and not in the table's order.

Column: mmc1.docx-0-Genes
Caption: Multimedia component 1
Genes (5): NOS3, BGLAP, SPP1, PECAM1, NGF
